Gene lists read by software from the paper's tables and supplementary files (Rummagene). Names were converted to human gene symbols, whatever the organism studied; row order is not kept.

Genes (12): SC5D FDFT1 LSS TM7SF2 EBP HMGCR CYP51A1 FDPS SQLE PMVK NSDHL DHCR24
Column: biomedicines-09-00895.nxml--Enzyme
Caption: on involvement of 17 target enzymes in carcinogenesis and important findings are shown in **Table 2**  Associations between cholesterol synthesis enzymes and carcinogenesisHMGCRPMVKFDPSFDFT1SQLELSSCYP51A1TM7SF2NSDHLDHCR24EBPSC5D

Paper: PMC8389681
